Gene lists read by software from the paper's tables and supplementary files (Rummagene). Names were converted to human gene symbols, whatever the organism studied; row order is not kept.

Genes (5): EZH2, PDGFRB, PPARA, PRDM16, SREBF1
Column: SCI2020-3763069.nxml--Target_gene_s

Paper: PMC7416283
